Gene lists read by software from the paper's tables and supplementary files (Rummagene). Names were converted to human gene symbols, whatever the organism studied; row order is not kept.

Genes (11): CD1C F3 CD1A F8 ATP5PF F7 F2 CD1D F9 F10 F5
Column: RESEARCH2022-9850316.nxml--Designations
Caption: angles (ACAs), and receding contact angles (RCAs) towards water and AFL, were thoroughly measured (**Table 1**)  The water and AFL contact angles of the flat and rough samples with varied surface wettability. The samples are numbered according to their water SCAsACAGlassF2F3F4F5F6F7F8F9F10Al-boiledR2R3R4R5R6R7R8R9R10

Paper: PMC9534580
